Paper: PMC10627171
Source: Rummagene, which extracts columns of genes from supplementary tables. Genes are given as human symbols even where the study used another organism, and not in the table's order.

Column: Table_4.xlsx-Sheet1-Functional_associations
Caption: the glutamate injury independently by using non-treated SH-SY5Y cells as the control condition ( **Supplementary Table S4**)  Data sources of the functional terms associated with PCB-modulated proteins  Click here for additional data file
Genes (9): SELENOI, SNX9, DERL1, DYNLL2, SMN1, UBXN4, TBC1D13, SRGAP2, MAP3K7

Column: fimmu-14-1227268.nxml--Gene_Symbol; Table_3.xlsx-PCB_vs_Glut-Gene_names
Caption: 4,511 identified proteins, 19 proteins displayed differential modulation in cells treated with PCB ( **Table 1**)  Differentially modulated proteins SH-SY5Y cells treated with PCBEPT1TBC1D13VIPAS39MED22UBAC2CNOT10DNAAF2ZWILCHDERL1PIGUUBR7SNX9LMAN2LUBXN4SRP14SRGAP2MAP3K7SMN1DYNLL2
Genes (19): DERL1, LMAN2L, PIGU, SRP14, SMN1, SNX9, TBC1D13, UBXN4, UBAC2, VIPAS39, ZWILCH, SRGAP2, MED22, CNOT10, MAP3K7, DNAAF2, SELENOI, UBR7, DYNLL2

Column: Table_3.xlsx-PCB_vs_Ctrol-Gene_name
Caption: modulation in cells treated with PCB ( Table 1 , Figure 6 , and **Supplementary Table S3**)  Proteomic profile regulated by PCB in SH-SY5Y cells  Click here for additional data file
Genes (295): RNH1, COX15, SPNS1, RFK, TPD52L2, TSPO, PRCC, SPTLC2, RWDD4, MTHFD2, CCDC124, GPAA1, TMED7, BTF3L4, JPT2, ELMOD2, CHGB, EIF1, SLC25A46, RPL34, RRAGC, LSG1, DBI, NUTF2, TYMS, ITM2C, ZMAT2, SCG3, VMA21, PLD3, SLC25A1, EXOSC9, SPC24, SPCS2, SLC7A5, TRMT112, MAGT1, RPS28, PLOD1, CCNA2, P4HA2, HAUS1, SARM1, COPS9, TGOLN2, UTP15, TMEM165, RAB39B, ARHGAP36, VPS45, SPC25, PEG10, PSME2, REPS1, CAPRIN1, SACM1L, TAGLN2, MMAB, SLC25A4, UBE2S, PSMD9, URM1, AVL9, SCRIB, SEC24A, SERINC1, SET, RAB7A, NFS1, MIER1, ANP32B, FTH1, DUT, SMPD4, NUSAP1, CASC3, CNP, G3BP2, CXADR, UBQLN1, PDGFRB, CLPTM1, PCSK1N, USP9X, NES, BZW1, HSD17B11, TBCA, SRGAP2, MSMO1, NPM3, VN1R5, NOL3, ARL2BP, CETN2, EMC1, GABARAPL2, HMGB3, MARCHF5, DHCR24, GATA3, NAP1L4, RSU1, GNG10, PWP2, SELENOI, TSPAN3, TPT1, ITM2B, TPP1, UBE2T, KDELR1, BEND4, SDF4, UBL5, NDFIP1, CYGB, CCNB2, IGF2R, MGST2, PIN1, NRM, EIF3L, KPNA2, DHFR, IGSF3, NDC80, PPP3CC, RFC5, MT-CO3, GNPAT, PCNA, PMF1, RPL27A, NOL10, RMI2, TMUB1, TMED3, RAB3A, SQSTM1, DLK1, CLNS1A, TTYH3, PEX5, ZMPSTE24, CRIPT, SLC16A1, PLCD4, ERG28, PHIP, BUD23, STT3A, UBE2F, FUBP1, AAAS, SYNGR3, MRPS11, UBE2C, ECI2, TMEM106B, SRSF2, NDUFA3, SLC39A14, RPL22L1, RPL35A, TFRC, STON2, SNRPD1, DFFA, NPY, TAX1BP1, CRAT, SLC29A1, CHGA, INCENP, CYSTM1, SH3BGRL, ATP1A1, RNF5, BBC3, CUTA, ATP5PO, THEM6, CDK1, SH3GLB2, CLTA, PPT1, MYL6, PPP4R1, DRG2, PLEC, UBE2H, DPAGT1, SLC7A1, PNPLA6, CALM1, AP2M1, ITPR1, DR1, ST8SIA3, RPSA, GCA, TPM4, APP, SCAMP1, CAPNS1, RPS10-NUDT3, HSBP1, GDAP1, UNC5B, PLXNA2, GOSR2, LRSAM1, GON7, RBM3, HEMK2, KIAA1191, SCAMP3, DAD1, SCG2, EPHA4, HDHD2, APLP2, COX20, LIN7A, HEATR1, SLC25A5, TPM1, FDFT1, CPE, UBQLN2, POLR2J, GINS3, FANCI, LGALS3BP, TPM3, RPS10, RAB39A, OCRL, RPA3, MGMT, RPN2, TMX2, CNN3, ALYREF, NUCB1, CD81, CCDC175, KCNH2, ATP1B1, ZNF3, SLC2A1, PRRC2B, CDCA5, DERL1, SSNA1, RABAC1, NELFE, SEC61A1, GLUL, SYNGR2, SIRT6, RPL15, EEF1B2, PDCD5, VGF, TIMMDC1, AGAP3, TIMM8B, MIF, DHCR7, G3BP1, RPS19, COMMD9, BYSL, MYO9A, UQCR10, RRM2, VDAC3, PICK1, ABRACL, TRIR, TECR, CD9, DPM3, ATP5F1B, APH1A, SLC18A3, EIF2A, SLC1A5, DPY30, PTK7, POLE3, ZWINT, MPZL1

Column: Table_3.xlsx-PCB_vs_Ctrol-T_Gene_names
Caption: modulation in cells treated with PCB ( Table 1 , Figure 6 , and **Supplementary Table S3**)  Proteomic profile regulated by PCB in SH-SY5Y cells  Click here for additional data file
Genes (277): SLC39A14, PLOD1, EEF1B2, SPC24, UBQLN2, PLXNA2, HSBP1, RPL35A, TSPAN3, HDHD2, SPC25, SCAMP1, SLC25A5, PSMD9, RPS10, PICK1, SACM1L, POLE3, UBE2T, SLC29A1, STT3A, SLC16A1, MSMO1, RAB39A, IGF2R, RPN2, GOSR2, DERL1, UBE2S, SCG3, CCDC124, SPNS1, TRMT112, INCENP, THEM6, CETN2, SERINC1, RPL22L1, TAGLN2, APH1A, G3BP1, PCSK1N, LIN7A, FUBP1, PCNA, SH3GLB2, CPE, SARM1, SYNGR3, RAB7A, CUTA, SLC25A4, DHFR, RMI2, RPS28, PLCD4, GLUL, CD81, SCRIB, CHGB, LGALS3BP, MYO9A, RPL27A, BTF3L4, PSME2, SH3BGRL, SDF4, DFFA, USP9X, PNPLA6, APLP2, STON2, RPS19, ITPR1, UQCR10, KPNA2, ZMAT2, DLK1, GATA3, NUTF2, KIAA1191, MPZL1, SRGAP2, ST8SIA3, RBM3, UBQLN1, DRG2, TAX1BP1, REPS1, ERG28, EIF3L, ABRACL, AGAP3, SLC18A3, TPD52L2, BUD23, BZW1, G3BP2, UBE2H, CLNS1A, MIER1, RPL34, KCNH2, NDUFA3, PPP4R1, TMEM165, PEG10, NUCB1, NOL3, MTHFD2, APP, PRRC2B, COX20, TBCA, TPM1, DPM3, DBI, COX15, COPS9, PIN1, PPP3CC, SLC2A1, ITM2C, CHGA, BBC3, UNC5B, GDAP1, ZMPSTE24, ATP1B1, NOL10, TYMS, ARL2BP, ALYREF, TFRC, FTH1, TMED3, MMAB, GON7, CRIPT, SQSTM1, TMX2, HMGB3, RFK, DR1, CAPNS1, IGSF3, VPS45, CCDC175, SEC24A, TIMMDC1, SMPD4, LSG1, CLPTM1, PEX5, SLC1A5, SPTLC2, NUSAP1, HEATR1, NDFIP1, ATP5PO, ZNF3, LRSAM1, CLTA, CNN3, SELENOI, SYNGR2, PTK7, ELMOD2, COMMD9, CDCA5, MYL6, SLC7A1, RNH1, ATP5F1B, ATP1A1, VN1R5, TGOLN2, HAUS1, NPY, BEND4, SLC25A46, SRSF2, CRAT, SCAMP3, AAAS, MGMT, RSU1, AVL9, HSD17B11, DPY30, ZWINT, PDCD5, CNP, RPL15, TSPO, RPA3, GCA, NFS1, EIF1, RAB39B, CAPRIN1, ITM2B, TECR, DUT, EIF2A, SNRPD1, TRIR, MGST2, GNPAT, DPAGT1, EPHA4, UBE2C, CCNA2, BYSL, SIRT6, GINS3, TIMM8B, TMUB1, SPCS2, PLD3, URM1, CD9, NELFE, PWP2, SLC25A1, MIF, NAP1L4, ARHGAP36, PHIP, UTP15, SLC7A5, MAGT1, CYGB, PPT1, CYSTM1, TPP1, GABARAPL2, CASC3, AP2M1, PRCC, NRM, RAB3A, PLEC, RFC5, SCG2, TTYH3, NES, GPAA1, VGF, TPT1, CXADR, FDFT1, P4HA2, EXOSC9, MT-CO3, RPS10-NUDT3, RRM2, NDC80, PDGFRB, TMEM106B, VMA21, EMC1, DAD1, RWDD4, ECI2, DHCR7, OCRL, ANP32B, FANCI, RABAC1, NPM3, VDAC3, TPM4, SEC61A1, UBL5, RNF5, MRPS11

Column: Table_3.xlsx-Glut_vs_Ctrol-T_Gene_names
Caption: modulation in cells treated with PCB ( Table 1 , Figure 6 , and **Supplementary Table S3**)  Proteomic profile regulated by PCB in SH-SY5Y cells  Click here for additional data file
Genes (193): CEP55, UNC5B, DLK1, MAGT1, RABAC1, SYNGR2, BLOC1S2, HMGB3, MGST3, RPN2, ZMAT2, BZW1, APP, GOLPH3, SFT2D3, FDFT1, TMUB1, UTP15, ACSF3, TIMMDC1, PTRH2, PEG10, SCG2, NDFIP1, NRM, TNFRSF10B, IGF2R, SLC5A6, NDC80, FTH1, H2BC1, CLPTM1, DAD1, APLP2, RBM3, DFFA, RSU1, RAB3D, TM9SF4, RSAD1, GINS3, DYM, SPC25, ATP6V0C, SLC7A5, RFC5, SNRPD1, TMX2, CHGA, IGSF3, TSR2, DPM3, BCAP31, BUD23, NEO1, TMEM165, SLC30A1, ATP1B1, STON2, STMN2, ST8SIA3, EXOC7, REPS1, PLXNB2, CENPV, UBL5, RAP2A, NOL10, CD81, UQCR10, FUBP1, RPS27, SLC2A1, TYMS, ERG28, DHCR7, ATP1A1, EIF1, GAL, SIN3A, NES, TPP1, PLXNA2, XXYLT1, MRPL22, QSOX2, SRGAP2, MTHFD2, ZCCHC8, CTSB, HSD17B11, SCAMP1, HAUS1, UBE2C, CYSTM1, TGOLN2, SUPT6H, RRM2, YKT6, MPZL1, ZMPSTE24, PCNA, PRRC2B, SPNS1, LGALS3BP, AMPD2, SYNGR3, CHGB, PLOD1, RPL35A, TAGLN2, PDGFRB, COX20, SQSTM1, SARM1, ENG, MYO9A, NPY, UBE2S, RAB3A, LRRC41, KPNA2, TMEM106B, NAP1L4, HGH1, MT-CO3, ARHGAP36, SMPD4, TSPO, SCG3, CCNB1, VGF, PLD3, TAX1BP1, GCLC, TM9SF2, LIN7A, TPT1, SDF4, THEM6, MSMO1, VN1R5, PLOD3, TSPAN3, BIRC5, GPAA1, ITM2B, GABARAPL2, UBE2T, ITM2C, LSG1, RFK, INTS5, EIF3L, TIMM8B, STT3A, RPL15, VPS45, SERINC1, USP8, SLC25A1, RNF5, PNPLA6, RPL34, SH3GLB2, RAB12, BEND4, PRIM2, DHFR, MYDGF, PCSK1N, NUCB1, PLP2, CHRAC1, RNH1, AAAS, COMMD9, DHX38, CTDNEP1, RAP2B, KCNH2, SPCS2, SPC24, ATP5PO, ARL2BP, SACM1L, TFRC, CYGB, DPAGT1, PPT1, RMI2, LPCAT2, MGST2

Column: Table_3.xlsx-PCB_vs_Ctrol_-_Glut_vs_Ctrol-Gene_name
Caption: modulation in cells treated with PCB ( Table 1 , Figure 6 , and **Supplementary Table S3**)  Proteomic profile regulated by PCB in SH-SY5Y cells  Click here for additional data file
Genes (151): GNPAT, ELMOD2, SLC25A46, SLC25A5, ALYREF, SLC25A4, CAPNS1, MARCHF5, COX15, KIAA1191, URM1, PTK7, RPA3, PPP4R1, PSME2, ZWINT, NDUFA3, PHIP, BBC3, TMED7, SCRIB, GON7, P4HA2, SLC1A5, RAB39B, CPE, CCDC175, TECR, MRPS11, CDCA5, RWDD4, LRSAM1, CAPRIN1, DUT, EMC1, POLE3, CLNS1A, NPM3, CCNB2, TPD52L2, APH1A, EEF1B2, HEMK2, CASC3, TRIR, EIF2A, SLC39A14, GCA, GNG10, UBQLN1, FANCI, RPS28, CRIPT, RPS19, AP2M1, BTF3L4, SLC16A1, CCDC124, ABRACL, EPHA4, USP9X, INCENP, DRG2, ATP5F1B, COPS9, MGMT, BYSL, PSMD9, PMF1, TMED3, SEC24A, GLUL, PICK1, EXOSC9, SET, UBQLN2, RPSA, UBE2H, TBCA, DBI, CCNA2, TPM1, ECI2, CUTA, ANP32B, RAB7A, PLEC, CD9, PIN1, HSBP1, DPY30, PLCD4, AGAP3, VMA21, SELENOI, NELFE, PDCD5, ZNF3, CRAT, SRSF2, HEATR1, AVL9, CLTA, SLC7A1, NUTF2, NFS1, GATA3, PEX5, PWP2, TPT1, NOL3, TTYH3, RPS10-NUDT3, RRAGC, TPM3, PPP3CC, DERL1, CETN2, DR1, CXADR, SLC18A3, TPM4, SSNA1, SIRT6, MYL6, PRCC, SLC29A1, VDAC3, SPTLC2, RAB39A, UBE2F, OCRL, G3BP2, TRMT112, SH3BGRL, MMAB, SEC61A1, RPL27A, ITPR1, GOSR2, RPS10, RPL22L1, SCAMP3, NUSAP1, CNN3, G3BP1, CNP, GDAP1, MIF, MIER1, HDHD2

Column: Table_3.xlsx-PCB_vs_Ctrol_-_Glut_vs_Ctrol-T_Gene_names
Caption: modulation in cells treated with PCB ( Table 1 , Figure 6 , and **Supplementary Table S3**)  Proteomic profile regulated by PCB in SH-SY5Y cells  Click here for additional data file
Genes (139): NUTF2, PPP4R1, RPL22L1, APH1A, MGMT, GLUL, NELFE, SLC25A4, PDCD5, MIER1, BTF3L4, HDHD2, PLEC, MMAB, ZNF3, SLC29A1, PRCC, CAPNS1, RPL27A, GON7, PIN1, SELENOI, RWDD4, NFS1, POLE3, SCRIB, KIAA1191, TPD52L2, RPA3, CASC3, ATP5F1B, DRG2, URM1, ABRACL, EXOSC9, MYL6, RPS10, TBCA, CRIPT, SLC18A3, SLC16A1, CNP, SEC61A1, TMED3, MIF, EIF2A, BBC3, PPP3CC, ZWINT, CUTA, GDAP1, CPE, TRMT112, RAB7A, UBQLN2, DPY30, CCDC175, P4HA2, TTYH3, ITPR1, SCAMP3, COX15, HSBP1, COPS9, UBQLN1, SLC25A46, GCA, TPM1, PLCD4, DUT, CCNA2, AGAP3, DR1, NOL3, SIRT6, SLC25A5, CXADR, PHIP, AP2M1, EMC1, SLC7A1, G3BP1, EEF1B2, SPTLC2, USP9X, MRPS11, BYSL, SLC39A14, GATA3, TECR, CLTA, ALYREF, OCRL, SEC24A, HEATR1, NPM3, CCDC124, G3BP2, SLC1A5, GOSR2, NUSAP1, NDUFA3, CD9, DERL1, VMA21, UBE2H, RPS19, PWP2, FANCI, PTK7, CLNS1A, GNPAT, INCENP, ECI2, TPM4, LRSAM1, PSME2, RPS28, RPS10-NUDT3, RAB39A, CRAT, CDCA5, SH3BGRL, ELMOD2, SRSF2, EPHA4, TPT1, CNN3, DBI, RAB39B, ANP32B, VDAC3, TRIR, AVL9, PICK1, PEX5, CETN2, CAPRIN1, PSMD9
